Gene lists read by software from the paper's tables and supplementary files (Rummagene). Names were converted to human gene symbols, whatever the organism studied; row order is not kept.

Genes (439): USP46 CXADR CANX SKP1 SCRN1 SBSPON DLG5 DNAJA1 RTN4 FNBP1L CAPN2 SEMA3B NQO1 BTG2 CD46 APOL1 IFITM1 ARHGAP29 PTH1R DDX3Y GPRC5A C1D GULP1 TUSC3 ARHGAP19 ARF4 NFE2L1 BMP2 TSLIG3A PLS3 LGALS8 TAPBP RPS24 TUBB2A SOD1 NPHS1 PARVA CBLB LOXL1 IFIT3 NECTIN2 CALD1 CDC14A TYRO3 DDN TCF21 NRIP1 DMD ICAM5 OAS1 XAF1 TM9SF2 CD69 MTSS1 RABGAP1L DPP6 SIK1 SCP2 CD151 GBP1 FGF9 GPNMB HTRA1 EFNB2 CD164 MAGI2 ITGB5 TSPYL5 NR2F2 HPGD MME HMGN1 TXNRD1 CBX6 USP33 TGFBR3 EIF3M PSME1 PAPSS1 ITGA3 GMFB XPO1 SUB1 PTPRO ATF4 COL4A3 ATP2A2 PLD3 SUN2 ADM LPL ACBD3 SUCO KLHL9 GAS1 FNBP1 PLA2R1 SULF1 TOMM70 PRKAR1A BEX4 CD9 SERINC1 HSPA5 PLCG2 NDN AKAP11 F2R KLK6 TRIB2 SSBP2 LITAF THSD7A CAMSAP2 SPTLC1 ANXA1 ADAR EIF2AK2 ST3GAL6 RALBP1 RYR3 DSTN CLEC16A HSPA12A SRGAP2 PAM DUSP6 DPYSL3 TMEM123 FBXO9 APPBP2 MTHFD2 WT1 LGALS2 RPL9 TRIM16 UBR2 UBQLN2 MX1 TOMM20 PTP4A2 SERINC5 ABI1 GJA1 OPTN DYNLL1 PEA15 TAX1BP1 PEX11B VAMP2 RAD21 NEK7 ARID5B STARD7 ZC3HAV1 SEPTIN7 FRY BLTP1 PODXL CDC42EP3 PTPRD MYLK SS18 C1R PRNP EZR SMARCA1 ADD3 ZNF185 STK24 CHD3 MYL9 SHOC2 MYO1B HNRNPA1 AIF1 IFI44L HNRNPA0 UBE2L6 EMC2 DYNLT3 ETF1 FAT1 CFHR3 DCAF8 CYP17A1 FGF1 METAP1 REEP5 RPS6 DEK BCLAF1 NMI ANXA7 TRIM44 OTUD4 RAB14 CXCL10 NAMPT EPS15 CACNB2 IQGAP2 TAP1 PJA2 HMGN2 TSPAN3 CLIC5 TMSB4X UFL1 CDKN1C FHL1 MTMR6 CYB5R3 KHDRBS1 BST2 RPN2 PDIA3 CIRBP HPS5 CREB3L2 CNBP MX2 CCN1 ZMYM2 BCAR3 TSPYL4 FAM153A SERP1 DDOST VIM STRAP PICALM ARF6 TIA1 ACSL3 GHR TIMP1 SET UNG SPTAN1 BGN DCTD DYNLT1 CCN2 RDX PAK1 MDFIC SRSF6 AKR1C3 PPFIA4 LEPROT TRAM2 TSC22D1 TNNC1 CTBP1 HNRNPA2B1 CYP1B1 EFR3A KIAA0232 C6orf62 AGRN SARAF NEBL GLOD4 CORO2B DUT RAMP3 NDUFA1 PRKCI FOXC1 PDE4B CRIM1 TBCB SNRPG RPL36AL CTNNA1 RGS2 ENPEP ACTN4 ZNF146 CSRP1 SPOCK2 CD59 IRF1 PRKAR2B TARDBP SLK ISG15 NAB1 RARRES2 TMED5 CCSER2 MYO1D HYAL1 IGFBP7 KLK7 NFASC CDK14 IFIT1 TMEM59 CAPZA1 FBXW11 ODC1 PGAM1 FBP1 LGALS3BP CXCL2 ANXA5 AP3S1 SACM1L VEGFA CITED2 IFI44 ATP10D TRIM22 HSP90AA1 PON2 G3BP2 MCM6 GMDS CD55 OR2H2 UMOD IL6ST KANK1 ACTG1 YWHAE MYL12A PSMD10 PHYHIP EXPH5 PLSCR1 IARS1 TOB1 TCEA1 ING1 DAG1 MAFF YWHAQ PRDX6 MORF4L2 ARHGEF18 CD2AP MYH9 HIVEP2 MCFD2 GALC GADD45A MICU2 GTF2A2 MXRA8 DUSP1 COL4A5 MEGF9 MYOF CDV3 RSAD2 C1S ACTR3 CHI3L1 LUC7L3 PSMA3 CAPZB MCL1 RPS4Y1 NDUFA5 DNAJB9 RNF11 SEC61G COL4A4 LANCL1 HNRNPR GLUL HIPK1 F3 PLAAT4 PPP2CB IFI35 SLC29A1 LGALS1 MGAT5 MT2A CDS1 PSMB9 SEPTIN10 RCAN1 FBXO21 PLCE1 VPS26A CALU WARS1 SLC2A3 SEMA5A C11orf58 SUSD6 PLOD2 SEPTIN1 STAT1 PLXNB2 RTL8C HNRNPA3 IFT25 POSTN NDRG1 IGFBP2 PFN2 CTNNB1 HNRNPC FERMT2 WBP1L CEBPD SPOCK1 ADORA1 PALLD KBTBD11 PHKB TNNT2 MYO1E APOD SERPING1 NBN XBP1 DCUN1D4 PSMA4 PTPN13 ROCK1 NPTN TMED10 SYPL1 CLIP1 CD200 LOX HTATSF1 ARPC5 TSC22D3 MECP2 YBX3 DDHD2 PTGDS
Column: 12882_2016_343_MOESM1_ESM.xlsx-Sheet1-Gene

Paper: PMC5016939
